Paper: PMC9184490
Gene lists read by software from the paper's tables and supplementary files (Rummagene). Names were converted to human gene symbols, whatever the organism studied; row order is not kept.

Column: 41540_2022_228_MOESM4_ESM.xlsx-Supplementary_Data_3-Gene_name
Caption: in Supplementary Data 2 and thus by node-duplications extended the 19-node network into a **3**  Supplementary Data S3: Node definition of the compartmentalized model
Genes (25): AKT1 AKT2 APC AXIN1 AXIN2 CDH1 CTNNB1 GLI1 GLI2 GRB2 GSK3B MAP2K1 MAP2K2 NOTCH1 SMAD2 SMAD3 SMAD4 SNAI1 SNAI2 SOS1 TGFBR1 TGFBR2 TWIST1 ZEB1 ZEB2
